Paper: PMC10637056
Source: Rummagene, which extracts columns of genes from supplementary tables. Genes are given as human symbols even where the study used another organism, and not in the table's order.

Column: CAS-114-4157-s004.xlsx-TableS2-Unnamed_0
Caption: select the BPIFB1‐related gene set in HR+ BRCA for enrichment analysis (Figure S4A, Table **S2**)  Table S2  Click here for additional data file
Genes (226): SCGB2A2 PCDH8 C6orf15 AZU1 MMP20 SERPINA6 CHGB GABRP PSORS1C2 DDC IGF2BP3 VGLL1 DES CXCL14 SPHKAP PI3 AKR1B15 TAFA4 PRSS33 OLAH ACADL KRT9 CASP14 KRT85 INSM1 KBTBD12 EN1 DLK1 MARCHF11 UGT8 MATN4 DLX5 SLC30A8 PGPEP1L MYH7 AQP5 KCNS1 NCAN RAET1L MARCO ACP7 ANGPT1 FTCD FGFBP2 FZD9 KRT81 DLX6 MYBPC1 NTS ORM2 AGXT SBSN DSG1 INA PCSK1 TTYH1 C4orf54 KLK6 KRT79 AWAT1 ANKFN1 ART3 SLURP1 CLEC3A DCD NR2E1 SORCS1 LY6G6C PCOLCE2 MSLN SLC6A2 ACTL8 C1QL2 ZFP42 WNT6 SEZ6 SCEL RGR S100A7A PADI2 GABRA3 PTCHD1 SERPINB7 FBN3 CMTM5 NKX1-2 LGR5 KLK12 CSN1S1 CYP2A7 SLC22A31 OCA2 TRPV3 PHF24 BPI DMRT1 BPIFB2 MOG CYP27C1 CA9 OLIG1 UNC80 ACMSD KLHL34 BTN1A1 LMO1 MUC7 PTX3 ELF5 KRT6B COL2A1 BMP3 HORMAD1 A2ML1 TAFA3 AKR1C2 NPBWR1 HRCT1 MYPN ROPN1 KCNB1 POPDC3 LPO CLDN6 ETV3L SOX8 KRT6A SLC15A1 CLEC2L CHP2 HRK CRABP1 CAPN8 TEX15 COL9A3 TMEM82 DNER BPIFB1 SHC4 CHODL NANOGP8 ANKRD1 RHCG LGALS7B S100A8 GABBR2 KRT6C GJB6 RLBP1 GJB3 GSTA1 COL9A1 IGF2BP2 GALNT13 LY6D CALB2 MUC2 PENK ADAM29 CBLN2 SLC25A48 CA3 LEMD1 ATP2B3 GPR12 UGT2B28 BNC1 FABP7 MYOM2 VSTM2A DDN EMILIN3 ROS1 ALX1 CHST4 KRT75 SLC6A15 MUC13 KLK5 FOXG1 COL11A2 CAMKV BMPR1B SH3GL3 KRTDAP POU4F1 CCKBR KRT5 SERPINA4 SCGB1D2 C4orf51 CCL24 IVL PPP1R14C PCDH9 CHRM3 SLC1A6 SCRG1 AADAC KCNG1 TDRD12 ACTG2 CAPN6 GRIA2 CA6 S100A7 KRT83 IL12RB2 CEACAM5 PRKAG3 RLN2 CRYAB UGT2B7 SOX11 GFRA3 ROPN1B RASGEF1C OPRK1 TMEM74 KRT16 BMP2 PSAT1 CST5 CYP2A6 ACE2 AWAT2
